Paper: PMC8164276
Source: Rummagene, which extracts columns of genes from supplementary tables. Genes are given as human symbols even where the study used another organism, and not in the table's order.

Column: 12903_2021_Article_1642.nxml--Gene_name
Caption: by individually comparing OSCC with other types of SCC in a pairwise manner: comparison (**1**)  List of 20 leader genes of OSCC extracted from machine learning tumour classificationFGF20DLC1ZNF705DTUSC3SLC7A2LGI3NUDT18MTUS1PIWIL2STC1CDCA2DOCK5TIMM8ACENPITSPAN6ARMCX6TCEAL7TCEAL5NXF3TCEAL6
Genes (20): BCL10, ERRFI1, FMO2, FOSL2, GPA33, GPBP1L1, GRIK3, KCNA10, LAMC1, LUZP1, NBPF14, NHLH1, PAPOLG, PLA2G5, PRAMEF20, PRDM16, RPTN, SIPA1L2, TEX261, TMEM167B

Column: 12903_2021_Article_1642.nxml--Unnamed_2
Genes (20): ARMCX6, CDCA2, CENPI, DLC1, DOCK5, FGF20, LGI3, MTUS1, NUDT18, NXF3, PIWIL2, SLC7A2, STC1, TCEAL5, TCEAL6, TCEAL7, TIMM8A, TSPAN6, TUSC3, ZNF705D
